Paper: PMC6098424
Gene lists read by software from the paper's tables and supplementary files (Rummagene). Names were converted to human gene symbols, whatever the organism studied; row order is not kept.

Column: idr-11-1163.nxml--Gene_symbol
Caption: (TNF), and epidermal growth factor (EGF) were highly expressed in children with septic shock. **Table 1**  The fold change of the top 25 downregulated DEGs and the top 25 upregulated DEGsKLRF1LRRN3FGFBP2KLRB1NOGCD160TC2NGNLYFLJ12120RASGRP1CD3GEPHX2MYOM2GPR183GZMKKLRC3GPR18PTPN4FCER1ASPTSSBMAP3K7CLCLIC3GZMATRDV3CD247ADMCRISP3PFKFB3GALNT14GYG1ANKRD22GPR84S100A12ALPLCEACAM8LCN2CYSTM1OLAHVNN1BMXCLEC5ALTFHPANXA3RETNMCEMP1MMP9ILIR2CD77OLFM4
Genes (46): ADM, ALPL, ANKRD22, ANXA3, BMX, CD160, CD247, CD3G, CEACAM8, CLEC5A, CLIC3, CRISP3, CYSTM1, EPHX2, FCER1A, FGFBP2, GALNT14, GNLY, GPR18, GPR183, GPR84, GYG1, GZMA, GZMK, HP, KLRB1, KLRC3, KLRF1, LCN2, LRRN3, LTF, MAP3K7CL, MCEMP1, MMP9, MYOM2, NOG, OLAH, OLFM4, PFKFB3, PTPN4, RASGRP1, RETN, S100A12, SPTSSB, TC2N, VNN1
